Paper: PMC11331416
Gene lists read by software from the paper's tables and supplementary files (Rummagene). Names were converted to human gene symbols, whatever the organism studied; row order is not kept.

Column: 1122.nxml-TABLE_1-Subunits
Genes (6): CPSF1 CPSF2 CPSF3 CPSF4 RBBP6 WDR33
